Paper: PMC12225533
Source: Rummagene, which extracts columns of genes from supplementary tables. Genes are given as human symbols even where the study used another organism, and not in the table's order.

Column: 12943_2025_2383_MOESM1_ESM.pdf-1-B
Genes (5): ASCL1, REST, TAP1, POU2F3, NEUROD1

Column: 12943_2025_2383_MOESM3_ESM.xlsx-Table_S4-Differentially_expressed_genes_between_EG_and_control_in_H69_cell_lines
Genes (884): STAB1, ZCCHC12, ABCB6, CLEC4G, PLB1, VWA7, COL28A1, SLC50A1, SLC30A2, KIF20A, TMEM154, TBC1D3F, TLR4, TTLL10, TXNRD1, ISX, FNDC11, AVPR1B, MUC6, CXCL8, PTGR1, NHERF2, ZAR1, ASNS, LOC124904942, KRTAP10-12, LEPR, JAG1, LRRC19, SDC3, LHFPL2, APOL2, MEGF6, ZNF391, KDM7A, MYBPC2, TRIM56, GARIN1B, EEPD1, SLC1A5, PVALB, TNFAIP2, KDELR3, NFKB2, ALX4, GALNTL6, IL20RA, KCTD11, G6PC2, CHADL, CDH10, ITGA1, BHLHE23, EDN3, LOC124903408, SPATS1, MMRN2, EIF3CL, NOMO3, ARTN, GLDC, LOC124900374, TVP23C, TBKBP1, LOC105373071, SYN3, HLA-C, SUSD3, LOC124903621, IFIT2, APOBEC4, CCDC80, PALM3, ZYX, BLVRB, TGFA, CRPPA, GSTM4, LRFN2, HRH1, RNF224, DGAT2, C1orf202, C3orf80, ZC3H12B, GPR155, SLIT1, ASS1, ALG2, ACSS1, TIMP4, COL1A2, MS4A4E, SLC10A7, MUC5B, KIF19, TNFRSF10C, SLC9A9, LARGE2, IKBIP, PLCH2, LOC101060341, PHEX, ARID3C, SPNS3, CFAP96, CIMIP1, BEX2, SCN3B, NANOS3, SYNDIG1, RAD51, H3C2, IL32, LTB, SH3TC1, PRSS8, KCNK6, ROM1, PCDHB1, SNN, TAS2R1, SLC6A7, ERICH2, SGK1, ARHGDIG, SLC44A4, POTEJ, LKAAEAR1, MASP2, SNCG, BCL3, TMEM214, SCAND3, H2AC20, MCAM, GGACT, KRT80, FAM186B, DUSP3, COL5A2, ABCA12, KCNK16, TNFRSF12A, LRP1B, RHOC, ITGB1BP2, MMEL1, DACT3, PTCHD1, NPL, ARMCX3, FAM43A, HERPUD1, PCDHAC1, PTPRN, UGDH, ATOSB, FXYD5, TMEM45B, PLA2G4C, CALB2, CCPG1, MATN2, DEF6, HMOX1, C22orf15, TNF, SFRP5, ASPDH, MYO15A, NRG1, TNFRSF9, MYDGF, PTGS1, CNTNAP4, SPEGNB, DNAJB7, PTGER2, AKR1B10, HCAR1, ITGB2, HAPSTR2, EEF1A1, SLC45A3, ULBP1, C5orf58, RASGEF1A, TST, KLC3, RPGRIP1, H2BC13, NLRC5, NR5A2, SLC38A6, PDIA5, TBC1D3K, H1-2, SYT13, SRXN1, PPP2R2C, ACSM3, SULT1C4, STYK1, SCG2, TGFB1, CCDC148, PLEKHB1, ITGA9, WFS1, VEGFA, RELB, EDN2, NEUROG3, RAB3IL1, CRACR2B, CRIP3, CDH26, ARHGAP42, DBH, LGALS1, PRSS16, AMBP, C1QTNF2, TMEM229A, YBX2, TYRP1, FABP6, LOC124904583, CCRL2, SLC26A9, TCIM, SMTN, SLC24A3, NCAN, BAIAP3, TMEM92, SCUBE1, TPPP3, GRM3, RNF39, MPIG6B, FUT3, FGF21, CLDN9, C1QL2, NQO1, GRIN1, FAM163B, H2AC15, CPS1, NXPH4, TPSG1, SLC6A18, BTN3A2, DEGS2, CACNA1S, STYXL2, TNN, PSD2, EPDR1, DUSP5, ABCB5, ANXA2, TSPAN32, GNAT1, NTRK1, SPOCK2, VWF, TAS1R3, OPLAH, C2orf78, PDIA2, RAB11FIP5, CTSO, TMEM269, PYGM, LTBP3, BEST1, PGCKA1, EID3, PRKCE, MAPK15, SPINK5, TM6SF1, ANO10, C1R, ZNF676, ARHGEF40, EVPL, MFSD6L, SAXO5, LDLRAP1, CYP4F3, TRIM67, MCRIP1, TNFSF15, ERICH3, PABPC4L, QPCTL, SEC61A1, SPP1, CATSPERE, CHST6, ASB13, CCDC27, H3C8, NMI, RASD1, INHBC, OCA2, NTN3, FGF1, SHD, MAP3K7CL, GTSF1, MPP3, COL7A1, KRT38, ARMCX2, LOC105374355, ADM2, TRPM4, ALDH2, CHST15, ASTL, DNM1, SLC7A8, GLT1D1, NOS3, NUCB2, MDGA1, BDNF, GPLD1, EFHC2, SLC17A6, SEC24D, GPAT3, KCNJ9, NAALAD2, KRTAP12-2, TXNDC11, ABHD4, LOC124902704, ANO7, RELL1, ETV7, GDPD4, LGALS9C, GLA, LRRC51, CREG1, GDF15, TRIM16, MT1F, SCNN1B, NUPR1, ALDH1L2, SPDEF, SPA17, AQP3, MID2, HID1, MCEMP1, SPARCL1, RGCC, KLHDC7B, TM4SF5, VWA2, H2BC9, CD9, AFF2, MS4A18, BGN, OR51E1, AGXT, CDKN1C, GPR17, LGALS3, LRRC46, VIL1, AJUBA, COL17A1, SYSRN, RAB26, LRRC43, XYLT1, AKR1C3, STC2, TRPM5, EPHA2, CROCC2, FIBIN, FSCN2, CASP4, PAK6, CIBAR2, LOC124901355, ACTN3, LARP6, SPDYC, TGM1, TFRC, LAD1, ADAMTSL2, OR51T1, COL9A2, ANKRD22, CAPN5, G6PD, SCGB2A1, DCHS2, ZNF433, IDUA, INPP5J, MT1H, MYCL, CD6, RET, TEKT2, CRELD1, H2AC13, CA12, CD248, CLDN5, FILIP1, STMND1, MMP2, CARD11, SSTR5, LY96, JDP2, KL, FLI1, SLC30A1, MT1X, KIF4B, SULT1E1, HM13, HOXD12, TMEM39A, MUC5AC, SERPINE1, PTCH2, CDKL5, SLC22A1, PODN, NEURL1, GNG8, ARMH4, PPP1R15A, AUNIP, SH2D1B, THEM5, HFM1, DNAJB9, P2RY6, OSTC, PAX4, FAM181A, ADAMTS19, LRRK1, PARM1, CTRL, TRAM2, EHF, AKR1C4, C11orf42, ECM1, CHRNB1, ENDOD1, FCGRT, C13orf46, CHL1, IKBKE, CABCOCO1, APOL1, SLC3A2, APOL6, ME1, AKR1C2, SRPRB, FOXI1, LOC124901227, APOBEC3B, SLC33A1, TMEM187, CLU, SPRN, INHBE, POPDC1, SESN2, EMILIN1, SLC47A1, CPXM2, MSS51, RELL2, HOXB8, HTRA3, LYSMD3, SEMA5A, MS4A15, VLDLR, GIPR, NCF2, FN1, POU2AF1, CCR10, PLXDC1, FNDC3B, REN, TTC36, LOC124907867, CCR7, PLPP2, TERT, CTH, SMIM44, BTN3A3, ZNF442, GCNT3, COL18A1, VWA5A, ACVRL1, ST8SIA2, PCDHAC2, UROC1, PRLHR, FICD, LPO, PEX5L, DNAJB13, SLC34A3, COL16A1, MYO1H, ADAMTS7, RGS9, TRIB2, KLK11, OPRM1, LAMP5, RNASEL, ANXA3, CAST, FLYWCH1, ADGRF3, WIPI1, IL6R, FAM167A, ERN2, IGSF1, OXTR, PLAU, RD3, HPX, LOC124902605, KCNJ16, DAAM2, FRMPD1, TIPE1, HOMER2, KCNQ1, OPN4, PERCC1, TEX29, KCNK10, CCBE1, DNAH5, SLPI, TRIM54, SPAM1, ARHGEF10L, BIK, TAAR1, NRAP, MAFA, PRR15, LGALS9B, CYP4F11, CBX4, CASP8, KCNJ12, TRIB3, THNSL2, BHLHA15, DNTT, CCDC154, AGRN, FGF10, LOC124903130, ADM, FOXD2, IL15, SSR1, SPRR2F, CHRD, CFHR4, PXDC1, HGFAC, PPARGC1A, PLIN3, TRAM1, THBS1, KRTAP12-1, S100A14, PHYHIP, NLRP4, LSP1, HOXA4, ZNF618, SAMD11, RGS6, SULT1C2, BRS3, CYBA, TMEM144, NETO1, TLCD2, LINGO3, PXDN, GBP6, TNFAIP3, SLC51A, ZNF208, CSF1R, SLC6A9, SLC10A5, SCIN, ZMYND12, PLGLB2, GFRA1, MYLK3, KCNT1, SLC44A2, SNX32, UNC13C, TMPRSS6, OR1F1, CCN2, RXFP4, FOXD4L1, LAG3, C11orf21, CASP7, TNS1, LRGUK, MFAP2, TH, ETNK2, DNAJC3, CFAP69, LCN8, SLC48A1, LOC107987269, FGG, MYORG, CFAP65, NPAP1, SLC7A11, MT1G, FBXO40, SLC41A2, PBLD, OLFML2B, TTLL13, SLC6A20, HTN1, SIM1, ARX, CTSS, SLC16A6, CLIC6, PLEKHH2, NOTCH1, BTN3A1, XKR6, CD177, AMIGO2, CAVIN2, BMP4, NHLRC4, AKR1C1, EXO1, CBS, H4C8, H2AC8, PLAC1, FAM110C, OSGIN1, SSR3, ATF4, ULBP2, RGPD5, LOC124900275, OSCAR, CCDC159, HTR5A, NFKBID, MAGEB6, NHSL3, ZNF426, CAMP, VGLL3, C1QTNF8, PGM3, ACE, H3C12, XBP1, CREB5, HOXB9, SOX1, KCNK2, PACSIN3, RILPL2, SERTM2, OTX2, ENTREP1, ERAP2, COL24A1, ZNF90, NMB, ADRA2A, TMEM74B, GREM1, H2AC25, ANKRD33B, EDA, EGFL6, LAT2, NLRP11, LOC107985729, PIF1, SLC25A48, ALDH3A2, SULF2, PCK2, BHLHE40, GPR55, CHST13, ASCL2, ITK, SLCO6A1, BSND, CMYA5, BPIFC, LRRC74B, KRTAP10-7, ALDH3A1, ZNF91, CIMAP1C, PDE2A, XCL1, SLC16A11, LGALS9, BBOX1, FOXD4, CDC50B, SLC12A7, NIBAN1, FLNC, DPYSL4, ATF3, RHOU, HOXD13, SLITRK3, FAM3B, CHAC1, PVALEF, ASPG, SULT1A3, BEND6, ITGB5, SQSTM1, CFAP90, CRIP1, BTBD17, MYOM3, CSTA, TMEM47, KCP, ZFP69B, TMCC3, NNMT, GPT, UPK1A, AK4, LOC124904395, SLC7A14, CATSPERG, BDKRB2, MFNG, SELENOS, TAP1, NREP, NQO2, LRRC52, NTS, SERPINB5, LIMS2, ERMN, EFNA2, EPHA8, RHEBL1, WNT3, MTM1, PTPRH, CATSPER1, SLC22A17, PCDHGC4, ATXN1, SMIM46, GDF9, STEAP4, MT2A, CENPE, OPTN, HOXA7, P4HA2, KIAA1210, PLK1, RRBP1, CA14, LCN10, HSPA12B, SH2D3C, MAGEA10, LHX8, CRYZL2P-SEC16B, B2M, SLC47A2, GREP1, SCART1, CLEC19A, GPR62, KRTAP10-11, BCAM, CGB2, CXCL14, PCP4, DNER, PITX1, NANOS1, TMOD4, CD33, HRK, SARDH, PLXDC2, KRTAP10-6, CORO6, CEBPA, LMO1, GCLM, ADGRF4, PKP3, LIPH, TMT1A, PRDM16, GNRH2, FMC1, IFITM3, EFEMP1, NEFH, GRP, LOXL2, LOC124901030, NAALADL1, TMEM91, LAMP3, LYN, ACE2, LRTM3, HTR1D, GADL1, PAPLN, RGS9BP, PCED1B, NTN4, KATNAL2, FRZB, MAB21L4, ZACN, PRSS3, CHRDL1, FEZ1

Column: 12943_2025_2383_MOESM3_ESM.xlsx-Table_S4-Differentially_expressed_genes_between_EG_and_control_in_H446_cell_lines
Genes (1002): TMEM272, TAF5, SULF2, ATP10B, GABARAPL1, PER3, CCDC3, FAM9B, CNOT6L, P2RY6, HAPLN1, DCN, ZNF879, TMPRSS5, SRPX2, SYK, ACVR1, ZNF540, HMGA2, ZNF66, ZNF727, ITGB4, MMAB, CCL26, PTPRN2, GDNF, PLCXD2, TMTC4, TYRP1, PHETA2, TMEM225B, CBLN1, HR, TRMT1L, PROB1, SSX1, KLK2, DRP2, CLIC2, GAB3, TLE6, FUT1, GALNT5, MAGEA11, DNAJB4, PLSCR5, CXCL10, CCDC200, MFAP5, LY96, PCDHB16, TMEM45A, MAGEA2B, CDH4, CRHR2, OR2T8, HMOX1, CYP2J2, PPP1R15A, SQOR, PCDHGA2, FMO3, FBXO40, F8, KLHDC8A, BLVRB, MYO3A, ESRP2, FOS, TDO2, IFIT3, STC2, C6, TNFSF13, ADGRF4, VCX2, ADAMTS4, RUNX2, SYNPR, FGF21, PASD1, SLC30A3, LIPJ, SOAT2, RSPH6A, ERO1B, CMAS, LPL, CXCL12, BMPER, CMPK2, TTC39A, FGF18, LAMA2, AKR1C3, ZNF560, SEPTIN12, EOMES, CKMT1B, GPHA2, NADSYN1, NEFM, TGIF2, LOC124901355, GALNT3, ZNF676, CLU, H3C10, HBEGF, SMIM45, DCAF8L1, RPRM, TTC9B, MTHFD1L, NLRP4, STX19, PLPP2, MYOZ2, SAT1, AMY1B, IFITM3, TRIM67, BMS1, CFAP95, LOC124903723, SELENBP1, CPZ, GCLM, TPH1, DPP4, A2M, SGK1, OPN3, AHR, KLF4, IFFO2, NTSR1, CFHR3, EPPK1, FUT3, PTPN22, ANKRD1, SYNC, ZNF722, CH25H, SLCO1B1, FOXL2, ECM1, PCDHB4, PIGB, HSPA6, NOTCH3, PLS3, HDAC2, NUTM2D, VCX3B, TUBA3D, WNT9B, LANCL3, SREBF1, TRIM13, SPATS1, ZNF772, ITGA4, ADRB1, HCK, CD68, PDYN, SQSTM1, CDH9, TLR6, PCDH9, LMO1, CAPN8, UTS2, ZNF502, VWA7, SLC43A2, RASGEF1B, C6orf58, CPA4, TLE2, SLC5A8, GLIS1, BATF2, LRRCC1, MYRFL, PCDHA1, CFAP47, ZNF257, VN1R1, PCDHB9, ILDR2, MT2A, BEST3, SEPTIN1, PPP1R17, FZD6, WAS, CYP3A5, SERPINE1, ADGRD1, C3orf52, COL6A2, HLA-C, PSORS1C1, CYP1A1, KCNJ2, ZNF701, PCDHGA6, STARD8, GCGR, MUC13, TNFRSF18, ZIK1, MRLN, YPEL4, CES4A, LRRC66, SELPLG, COL6A1, TCIRG1, NUAK2, EDNRB, OSGEPL1, EVI2A, MAFF, SLC12A7, KLHL33, PCDHB8, CADM3, DUSP5, H6PD, ADCY10, KIF6, IL4I1, TSPAN1, SLC7A11, PARP9, PTP4A3, MLXIPL, FRAT1, ZNF43, PIH1D2, BACE2, PLK2, SSTR2, PCDHGA4, CRYBB3, CFAP70, C3orf80, LOC100533997, TRIM59, STRA6, ZNF208, GOLGA6C, RANBP3L, GCNA, SMTNL2, KRIT1, PCDHB7, TNNT2, MLLT11, SLA, CYP4F12, PLIN1, SLC16A14, FHAD1, MEGF6, CTAG1A, SLC12A8, NCEH1, CACNA1A, STOM, BMP6, ALPK2, IL18, HMMR, PABPN1L, GREB1, RAPGEF3, BIN1, TMEM131, GPR84, FAM110D, IL1A, TTK, UCHL1, VDR, ADCYAP1R1, DMXL1, IGFN1, PLEKHG5, PALM, ZMYM2, XYLT1, TEX13C, HLA-DPB1, SLC45A2, INSM2, PTPRO, CACNG4, CDC27, SYT12, SFRP4, LOC124901993, POU5F1, RUNDC3B, EMID1, CACNA2D4, ZNF880, ADAMTS1, SLC22A1, SHISAL2B, PRSS27, SULT1A1, LOC107986982, ZNF221, CRACDL, TCN2, ERCC4, SSX2, CCN5, ZNF433, PCSK9, APH1B, S100A6, MYLK, ZNF488, KCNJ12, FIRRM, SAG, FAXDC2, ZNF454, TNFSF12, CILP, PIK3R2, OR52E4, PPARGC1A, PSD2, SCML1, CCDC141, NPC1L1, DCAF4L1, ACE, ZNF470-DT, FTL, ABLIM3, COL15A1, ACOT11, CASP4, PDS5B, DUSP1, FCN2, HEY2, EPDR1, MSX1, CYB5R4, SCG2, MAGEC2, LRRC71, STYK1, ZNF763, SCN5A, NTN3, ZNF320, EID3, ZNF850, FZD9, TTLL9, DENND6B, ZNF585B, MYD88, CD36, STRN3, SLC9A9, PKNOX2, ASB4, ETV5, ZNF442, OPRD1, MDGA1, SLC3A2, DLX3, LRRC53, CXCL3, USP53, IFFO1, PTGS2, DLGAP5, TRIM38, SULT1A2, SHISA7, FABP4, NRIP3, PCDHB6, CCIN, CXCL1, ZNF10, GBP1, HFM1, CT47C1, CRYBG3, IZUMO4, VSIG10L, FAM219A, TP53TG3, ASPG, OSGIN1, EPN3, BUB1B, NUDT10, EGR2, SLC44A4, PCDHAC1, WDR31, SEL1L3, KIF26A, CALB2, H2AC17, SHROOM2, ZNF85, RAB26, PBK, FGF11, RGPD6, GBP5, BTC, PEX3, PCDHA5, CNTN2, ZNF626, FLG, CARD6, FSTL5, MC5R, KLHL41, ERICH3, AQP1, RHEBL1, IRAK2, MAP6, TBC1D3G, LDOC1, ZPLD1, TTC17, PDZD7, LPXN, UBE2L6, CCPG1, MAGEB6B, RELB, TRIM21, PCDHGA12, KITLG, NOTCH2NLA, NAP1L2, VCX, SELENOM, DUSP6, CCNB3, ZNF578, FBN1, TLL1, TM4SF1, TEX19, CEMIP, ITPRIPL2, NYNRIN, PPP1R27, ATP11C, SHC4, ZNF682, SLC25A31, OLFM4, C14orf180, MMP2, NOS1AP, UNKL, TNFRSF8, ARID3A, KRT40, CD74, RGR, BRS3, EPHX3, SHISA3, TG, SLC2A5, OXTR, CDH6, PIF1, CARTPT, LOC124900389, MGP, OR9K2, CASP7, BCAN, HSPA4L, SPX, SCUBE1, CTHRC1, REP15, TM7SF2, VRK1, MAGEC3, SLFN13, NEFH, MLIP, BCL6B, TMEM40, ALDH3A1, HLA-DOA, CACHD1, KIF2A, ALDH1A1, PCDHGB6, RSPH4A, DNAJC1, GPR153, ENPP4, PDGFRB, FMOD, TM4SF19, TNFSF18, BEST1, KRT19, TRANK1, ITGA5, GPR4, GDF15, USP50, FBXW12, INHBE, MFNG, ICAM1, HAPSTR2, THEM4, RERG, PEX1, TAP2, MUC19, OVOL3, SLC16A6, CD44, LOC124905403, CER1, CCN3, RHOH, ACTG2, AOX1, SEPTIN14, ZNF229, TMEM37, COL6A3, CDX1, CXCL2, SBSN, IGFBP5, GJA3, C11orf87, INTS8, PDZRN3, NQO1, C7, HLTF, TRIM16, METAP1D, CRH, SH2D6, MYO1G, NES, HLA-B, CMTM7, ZNF816, ARHGEF37, ABCA13, MACO1, CHAC1, EFHB, NUTM2B, TFPI2, DHRS7, ZNF90, SPOCD1, IMPG2, LOC124909486, TAGAP, MRO, LOC124903206, CYTIP, IFITM10, BHLHE22, CPS1, ZNF501, LMAN1L, TNFSF9, RGS4, DKK3, BCL6, HEPACAM, NME5, SMIM11, PRAME, PCDHGB7, KLB, SPA17, SPDYE14, SNX20, ACKR1, PDC, DCLK3, TTBK1, LOC124902605, AMBP, SLC7A7, TRAPPC2B, SLC26A8, MYOF, TRIM72, N4BP3, ZNF98, FDXR, APOL2, CDKN1C, VGF, IER3, SLC35F4, GAGE13, LRRN4CL, ME1, ADM2, H2AC20, SLC26A7, TLE4, GPR20, DLEU7, DTX4, LOC124906977, RGMA, CACNB4, CT45A1, CREG2, LIMD2, AANAT, SPRY4, RARRES2, PLBD1, MYCT1, FAM180A, LHFPL5, GOLGA8J, SOX18, CHRNA9, NEK10, ATF3, LAMB3, RDH12, USHBP1, P4HA3, PENK, GADD45A, BOC, JAG1, TACR2, ADSS1, PCDH18, ADHFE1, LGALS4, AGXT2, SPSB1, ULBP2, AK9, PCDHGA3, ESR1, ZNF729, ALK, SP100, HKDC1, RFPL1, IRS2, H1-2, CFAP58, ABCA9, CCDC81, TNFRSF9, SLAMF8, PMAIP1, IP6K3, RASSF6, CALCB, MMP11, MUC15, LBX2, TRIM55, ZNF829, NLRP9, CD200R1, WFDC5, GRM8, FXYD5, ZNF835, FAM167B, TMEM179, HLA-DPA1, PCSK5, SV2B, DYNC1I1, CYP4F11, ATP6V1B1, OAS1, PPP3R2, NLRP11, KCNK9, PANX3, CREM, LOXL1, SERPINB5, MPZ, ABCA8, ZNF618, TPPP3, TMEM139, CT45A10, GSDMC, CCN4, TMEM233, HSPB3, CCN1, BTG4, SMIM17, SPP1, ARTN, C5, CEBPB, LAD1, NSG1, TBX15, IL32, DPY19L2, PLAC1, DNAJC5B, ITPR1, UNC50, PRNP, LONRF2, FOXO6, TNNI1, CHRNB4, TLE5, OSMR, ACADSB, ARHGDIB, MISP, TSHR, ULBP1, TRPC6, C1QTNF3, CCN2, SACK1A, DYDC2, FILIP1, GPNMB, ZNF705D, MYO1E, GPC4, PRKCH, PCDHGA5, H2AC6, CDHR1, ZC3H12B, PTGIR, C4orf50, CDK15, ST3GAL3, MYH7B, CMTM1, STMN2, ARHGEF6, TRAF1, CYP2E1, SLC2A2, MTMR8, FOSB, RBPJL, CEBPE, ZNF878, HES2, H2AC8, TBX4, PRRG2, MAGEB10, MAP7D2, KBTBD3, ZNF93, PEX5L, IGLON5, HTR1D, WSCD2, DNAAF19, PLAU, KCNH6, EPHX1, WDHD1, CMKLR1, AQP3, C4orf54, AKR1C2, KCNN1, TMEM270, LMCD1, TBC1D7, C1R, DNAJA4, ZNF728, DDIT3, NDP, WDR75, HES1, ITGBL1, HTR3A, CCDC177, DNAH10, INSC, MICA, FERMT1, TPRG1, F2RL2, LRBA, EGF, LOC124904094, PRICKLE3, ITGAD, FAM163A, SCTR, STK32A, SLC6A6, LPAR6, ATPAF1, AP1M2, EDN1, GPR137B, PCDHGA1, IFT88, OR7C1, DENND2A, NGFR, RFPL4A, ZNF808, NTNG2, EYS, ZNF723, VCX3A, SLF1, NR4A3, TMEM132B, WHAMM, NCKAP1L, STEAP4, LYPLAL1, TFEC, KANK4, PDK4, SLC25A43, RGS3, GOLGA8R, NLRC5, KCNMA1, EIF4E1B, PLGRKT, GADD45B, STXBP6, ECT2L, GYG2, ADAMTS7, ABCA1, KLHL34, TRIM5, RHBDL2, ALX4, KCNJ15, PLK3, PLCH2, KIAA0319, ZNF347, OSBPL10, EDN2, LLGL2, ALPL, PCDHGB1, VEGFD, ANGPTL1, MAP3K7CL, SLC22A3, CHRNA6, ENAM, KCNS2, COL4A3, ARRDC4, PINLYP, PTGDS, SLC46A3, DNAH6, IFRD1, CSF1R, H3C13, LIFR, KLF5, ACTA2, HOXC13, ZNF441, SPON1, ALDH4A1, ATOSA, LOC124902693, FOSL1, TMEM229B, KBTBD11, ASB11, RPH3A, CSAG2, NXPE3, DYRK1B, DUSP13B, KIF17, SMAD6, CRYL1, IRF6, SERPINB8, TRPV3, CA13, ITGB3, TRDN, ADAMTS12, MAGEA9B, MAN1A1, CHRDL2, RXFP4, CCDC187, NPNT, FAM174B, PANX2, NAPSA, CPLX3, ADAMTS18, BRF2, IL21R, PLA2G4C, LYRM9, DRC1, VEGFA, TNFRSF25, SEPTIN6, IL20RB, STON1, AGRN, C1S, ASB5, ERRFI1, DNAAF3, CRYAB, RAB27B, POU2AF1, CFAP96, CARD10, SSH3, PODN, CALHM5, CYP24A1, CENPE, FLT3LG, OTOA, BUB1B-PAK6, PCDHGB5, IPO8, FCGRT, ZNF492, FAT1, LRRC69, ELOVL3, ZBTB16, PALMD, ADM, RADX, CXCL8, LOC124901872, ARHGAP9, SGCZ, IFNE, BCAM, GLIPR1, SRP54, MAGEB6, TDRD7, COL5A1, KLHDC7B, NFKBIB, FAP, KCNV1, IPCEF1, TAP1, LOC124904605

Column: 12943_2025_2383_MOESM3_ESM.xlsx-Table_S5-Differentially_expressed_genes_between_IFITM3-OE_and_control_in_H69_cell_lines
Genes (695): FKRP, ZNF417, THUMPD3, RHBDL3, SCGB1D2, EPHB3, CACNA1E, TMEM266, APOBEC3B, LRR1, SPAG5, BSCL2, RARA, ASMTL, ABHD12, SUSD2, HACD2, MGAT3, OR51G2, MPZ, OGFR, CSMD1, IFIH1, TAS2R30, CXCL8, ANKRD36C, GPAT3, ANO8, MLC1, ERC1, RBPMS2, GATAD2A, CENPP, AJUBA, ACVR2B, SPEG, APIP, BCL3, TESK1, TLCD5, HLA-C, TRABD, ZBTB49, EID2B, NACAD, ISG15, BROX, CCDC24, SCML2, FOXM1, PRRC2A, SETD2, ZNF320, BAHD1, ULBP2, ADAMTS2, ZNF773, PMEPA1, MOB1B, SENP3, SFXN5, KIAA1958, RAPGEF5, EPB41L3, PHLPP1, HBEGF, JMY, ZNF497, GOLGA6C, LRP6, RPAP1, LRCH3, ZNF791, OLFML2B, DRD1, ASIC1, PCBP3, PPP2R2B, PRICKLE1, INHBE, PPP2R3B, UBE2QL1, UVSSA, EPS15, DNAH10, HS6ST3, ABCB6, AKR1C1, STON1, WIPI1, GABRR2, GLTP, RUNX1, TRMT2B, G6PC2, HEY2, NHSL1, CEBPA, RRBP1, MTARC2, MSX1, COQ7, DLGAP5, SNRNP200, CTNNBL1, DAG1, C5orf24, STAM, NPIPA3, PRDM11, KCNIP1, ESRRB, STARD9, OPN1SW, RIMKLA, LRFN5, LCT, ULK4, PTGES3L-AARSD1, RTF1, ZNF335, OTULINL, FBXL15, LRRK1, PDGFRL, UNKL, ANK2, FOXN4, PKIA, KIAA2013, FOXC1, SEPTIN8, CNNM1, HNRNPA1L2, ZNF711, CIBAR1, IMPDH1, TRIT1, ZNF629, DHRS7, ZMYM1, DGKQ, MCC, ZNF419, MAF, CAP1, RMI2, CLSPN, OPTN, KDM5A, SHISAL1, EID3, MARK4, MED4, ZFP28, FOS, MT3, TMEM144, TRAIP, ERBB3, BTBD9, CBLC, SPTLC3, NBPF15, MESD, DTNA, ZNF785, ACOX3, FRYL, LRRC75B, SGK1, UBXN7, DDX46, EXOC8, RNFT1, NR0B2, AQP4, WDR7, NPIPA5, RBM15, DLX1, CCN2, CHST14, MLLT10, FBXO32, ZNF184, CLEC11A, ITPRIPL1, SEMA7A, POLD4, H1-4, CDNF, MAP4K4, NXT1, IPO4, CHMP6, SECTM1, ZNF765, HOXA13, CADPS2, CCDC78, GATA2, HRK, PRXL2C, EGR1, H4C5, TMPRSS7, LGALSL, PCMTD2, PLA2G4C, STAM2, CHKB, ETV3L, UBASH3B, UPK3BL2, SNX4, SIPA1L1, RPS6KA6, GEM, ARRDC3, SH3PXD2A, HMOX1, OMD, GPATCH8, ABCA12, MICB, KLHL29, CARMIL1, MIS18A, HDAC7, HOXB9, LGI3, OR8S1, SPTLC1, SSTR5, NLRC5, AFF3, CLCN2, PBOV1, TIPARP, APC2, MEGF11, CAPN9, IKZF5, RAMP1, CFAP251, CASKIN1, COLGALT1, YME1L1, A4GALT, ZNF32, ZMAT3, NTHL1, RORC, PARD3B, WNT10A, UAP1L1, GLIPR1, GLS2, ACBD7, COMMD1, CBX4, COPB2, PPFIBP1, PHC2, ITGAM, PPM1M, SMARCAD1, SCUBE3, ESAM, ZNF426, DCAF4L1, CBARP, ZNF165, RBSN, PYGL, SPTBN2, FLRT2, POLM, STARD13, GFPT2, GLCCI1, CACNA2D3, ROR2, LTF, PCDHA2, ERLIN1, ECI1, RHEBL1, H4C15, NGRN, SHROOM3, RELB, ZDHHC3, PDE3A, MYO15B, KATNIP, SEC14L1, PAQR3, NBEA, SLC35C1, MID2, PTGS2, TTC17, UNK, KDF1, TACC3, NUP214, BUB1B-PAK6, ZNF423, LTB, ZBTB14, NAIP, H3C14, BRSK1, NFKB2, PXDC1, RXRA, FBXL22, TTLL5, SCG2, PPP2R1B, FFAR2, METTL8, PDXK, RYR3, MMP2, GIPR, HSD17B2, MAFB, ATP5MF-PTCD1, NINL, VRK2, TNFAIP3, SIX3, GPRASP1, ZBTB41, ZNF776, GRAMD4, DEF6, DHRS4L2, CEMIP2, FBLN2, PAPPA, MC1R, NR3C2, DUSP3, NEK11, FAM20B, TNN, PAK6, EGR3, MCOLN3, GNRH1, ZNF223, ZNF580, TAP2, PAK2, MOSPD1, FLRT1, NR3C1, ZC3H12C, SLC4A7, INSM2, DHX8, CDC42BPG, SLC35F5, EDARADD, RBBP8, PRELID2, DEPDC7, CCDC61, BICC1, EIF3C, SH2D3C, TFCP2, SSBP4, TLCD3A, AKAP6, LFNG, NPBWR2, PRMT8, MAGEA2, IFITM3, RCOR3, JMJD1C, KCNS1, NUTM2B, SLC66A2, DACH2, NME1, POU4F2, OTULIN, SRXN1, KLF9, GALNT10, RNF130, BKGD, C1QL2, GPAT2, TNC, FBXL14, FRMPD1, GPER1, TMEM132C, FOXB1, CACNA2D2, COL16A1, BRD4, C1RL, MRPS9, AK3, GOLGA6L22, PROP1, FANCI, OAT, CNN2, IPCEF1, OPA3, ASTN2, PHF24, MXRA7, VAMP4, EEFSEC, MFAP4, ARL13B, TIMM17A, GADD45B, POMZP3, ATXN1L, RENBP, KRT80, RALA, IZUMO4, RHOBTB1, TMEM100, HTN1, BCL9, CREB5, ADM, S100A1, PUM3, PRR15L, TRIM56, MAST1, ADCY5, TMEM248, ATP23, HIP1, CRTAC1, VSX2, ARHGDIG, LMBR1, TTK, ZNF638, ZNF440, ARL8B, SPTAN1, CFAP210, PLEKHO2, HAX1, PHF12, CIITA, MYO7A, MYADML2, GPR37, ZNF140, PKHD1, AP1G1, TRIB3, KLHL11, SCAF8, ZNF316, SLC1A2, BAALC, TRERF1, RTL1, WFDC1, CCDC117, IL17RD, DHX9, KRABD2, AGAP1, OR51A7, LPL, RAB40C, LRFN4, BEND6, KLHL2, SAT2, PDZK1, PHYKPL, CISD1, FNBP1, RWDD3, BHLHA15, IGSF8, SCRN3, KCNQ1, NAV1, ATF3, KLK11, PAK1IP1, KAT6B, MECP2, GINS4, CSRNP2, TNF, RPL13, ALKBH2, ZNF446, CALHM5, KDM4A, RND1, MACF1, UTP14A, MCM3AP, PLPP3, ZNF548, EIF2AK2, ST6GAL2, DENND4A, ADAMTS1, CNOT6L, REC8, CTR9, VEGFA, XRN2, SDK2, PIGR, SRPK1, FBXO33, KLF10, LGALS8, WDR88, TRIM39, MICAL3, ZNF572, GADD45G, OR51F1, ECM2, CFAP418, INCENP, DUSP1, NOTCH3, MLF1, PKNOX1, RBM24, KRTCAP2, BORCS8, CFAP298-TCP10L, RBMS1, ZNF529, PAH, LINGO1, PRICKLE2, LRRC75A, FYTTD1, JDP2, HCFC2, EFNA3, PLEKHH2, DMXL2, GPR176, C5, BTG1, FAM241B, UPF2, BHLHE40, CAT, CDS2, BCL2L2-PABPN1, RAPGEF1, ALPK3, DSCC1, ZNF395, CHRNB2, GAS2, GTF2A2, UTP14C, LOC112694756, LMNA, TBC1D5, CACNG3, IFITM1, SUFU, PLA2G4B, MDFIC, RASD1, FUT1, ZNF777, OTOG, BLOC1S5, OR2B2, SNIP1, FUCA1, RAB26, PARP12, MICAL1, ACACB, LZIC, SCN8A, MAGEA11, UBTD1, ZC3H4, NIPSNAP2, RAB12, ZNF324, AGO4, RFC3, LHX6, AMH, TZMP1, PDCD6IP, SYT4, DPYSL4, MNMIP1, SMAD1, LMX1B, GAREM1, DNAJC6, SKOR1, CAMKK2, HLA-A, SLC22A1, ZDBF2, ZNF195, DDX50, ZBTB44, SUSD4, ARMCX1, NDUFAF8, UBIAD1, CDKN3, UNC45A, MARS1, DESI1, OXTR, GRIK5, AFF2, JAG1, CRNKL1, CHP1, SEC24C, CPEB4, ERBB4, SLC7A11, SALL4, ATP7B, SEC23B, EIF2AK3, CLDND1, TIMM21, BCLAF3, SMARCD2, LOC114841035, H6PD, CIC, COMMD3-BMI1, OPA1, RMDN1, LRRC14, CDHR1, PDK4, SALL3, PSMB10, MED24, SH2B3, CEP44, ZNF425, SLC3A2, ANKRD12, ZNRF3, CARNMT1, DCUN1D1, OR51A4, AMZ1, ZNF460, HILPDA, PRKAR2A, KIF7, HPS5, TPCN1, KREMEN2, THOC3, PNRC1, KATNAL1, ZZZ3, PRTG, CILP, ZNF713, HDAC4, TCIM, MRPS16, ZSCAN25

Column: 12943_2025_2383_MOESM3_ESM.xlsx-Table_S5-Differentially_expressed_genes_between_IFITM3-OE_and_control_in_H446_cell_lines
Genes (992): HIVEP2, DLGAP3, RIMBP3, TRIM26, NHEJ1, CTXN2, ALDH4A1, HECTD4, SERINC2, F2R, CCDC57, SMC5, RNLS, CLCN4, NDUFS1, PGM5, SLC16A7, PPP1R35, RESF1, CDH2, FAM89B, PAQR5, PRDM4, NPR1, PCNX3, VAMP8, CLBA1, DSEL, BLNK, FBLL1, PLS1, GPA33, TESK2, SAXO6, TCF7L1, ADCY7, TPBGL, PRTFDC1, PTGER3, TAOK2, ZDHHC21, TNNI3, RNF181, RAB28, NOVA2, COBL, CYBRD1, EXOSC2, METTL22, PCDHGB3, ST8SIA1, MLIP, SMN1, OLFML2A, CELF4, LIFR, LHFPL2, NRG3, DENND6A, OAS1, SPATA17, SUSD2, C11orf96, ABTB2, ANO5, RUFY3, STOX1, PITPNM1, KCNQ2, TMCC3, FPGT-TNNI3K, NEDD4, SYNGR4, P2RY11, NUDT2, SPINT1, ARRDC4, TRIM36, VGF, NOTCH3, PBXIP1, GDPD5, TMEM184B, PKHD1L1, HLA-DMB, SMARCAD1, SAMD4B, BMPER, PHYHIPL, POU2AF3, PTK2B, GPD1, SMN2, MMD, POU1F1, TCEAL2, GTF2H4, GRIA4, CCDC71L, MRS2, FEV, CDH7, SLC38A7, TTC9B, ARL8B, KCNJ2, TAS2R30, MAPKBP1, MYO10, UNC79, STARD9, TTC21A, SOX6, POLR1E, ACOT7, POTEB3, NRDC, DENND2D, ST20-MTHFS, CPEB1, USP6NL, GPR158, TMEM178B, HBP1, RBPJ, LIF, CNKSR3, LRFN4, ADGRV1, ERI3, GYG2, RBM5, MAGEC1, TMEM267, ST8SIA3, FKRP, PLCB4, NEGR1, NRSN1, NOB1, SYNPR, GATD1, HBEGF, ERFL, HAGHL, PDZRN3, DOCK5, ZNF587, STXBP1, DUS4L-BCAP29, MMP15, ASH1L, ETHE1, FHOD1, RBM26, EPHX2, R3HDM2, NIPA1, PPA2, LAMA4, SHROOM2, CD99, TIPRL, CRLF1, MGLL, CHRNA5, GIPC3, ECI1, RELL1, HLA-C, BMP8B, XBP1, IL21R, RIMBP3B, TMEM178A, JAG1, TTC28, COX5A, RAP1GAP, ZNF765, RDH5, PIK3AP1, ENPP4, GCN1, KCNV1, IFT54, DENND11, CNR1, ZBTB37, CREB1, SLC27A2, SH3RF2, ATCAY, IRAG2, TFPI, CRYM, PLD1, GDAP1L1, PRXL2C, ADGRL2, BAALC, ERVW-1, RARG, DEPP1, ZNF710, GLS, GAGE13, SIDT2, MXRA5, INPP5J, CDC42EP4, NXN, SVIP, ANKRD34A, IFITM3, H2BC17, IQCC, TMEM129, ABHD14A-ACY1, FZD2, ADAMTS1, PLSCR1, SSC5D, GPR3, KLC3, MAU2, SANBR, ARHGAP24, HRK, CDH12, ALX4, GRIA2, CKMT1B, DMXL1, PDIA4, PSMG3, SLC24A3, CPB1, RTF1, CRMP1, SLC16A4, ABCA8, EIF6, FGFR2, CBLN3, APCDD1, PHACTR1, KALRN, DKK2, COL6A1, STYXL2, ITM2A, CACNA1A, MAGI1, HSPA1B, ZNF12, TENT5C, NETO1, ACSF2, RAB39B, TSPAN9, ZNF846, C8orf44-SGK3, ZNF575, CSNK1G1, ZNF334, SDC4, MYH14, PCDHB4, IFT74, NDUFS3, SUGCT, SEC16A, UPP1, PPP2R1A, GRIN3A, AHCYL1, TIMM17A, WSCD2, SLPI, STAT6, ATG14, CACNA2D2, PPP4R2, SHC3, MMP2, MYEF2, SLC38A12, MAPRE3, SPTB, TMEM245, KRT14, ENTPD1, ARMCX3, ATP6V1C2, PRKAB1, ITGA5, MUC15, DBX2, POLR3H, CSTF2, FCHO1, STX3, TTLL11, CCDC116, ANGPTL1, ICA1L, NOL4, OBSCN, TM4SF18, SNX4, YME1L1, TIMP2, TAPBP, GINS4, LYRM2, TUBA1A, NES, D2HGDH, EGFLAM, CTSZ, HPSE, GJC1, AASS, CFH, VSIG10L, SRCIN1, ZNF875, RIMKLB, KCNH6, HLA-DOA, MMS22L, OR8G5, CNTNAP2, ALG13, OPRD1, BICC1, PNMA6A, ZNF546, CDKN1C, GSN, PPP1R26, GCSH, ARHGEF37, SENP1, SLC6A6, SSBP4, BHLHE41, FAM78B, MICAL3, R3HCC1, SEMA3F, TENT5D, EPAS1, CEP350, SYT5, PAM16, ICA1, TTLL7, CGREF1, UFL1, ADCYAP1, SORBS3, UBXN11, PROCA1, TRIM67, LDOC1, TIMM13, CSAG3, MDGA1, COL8A2, SCN2B, KCNN4, CACNG4, ZNF343, IL10RA, CACNA1H, PTAR1, KCNK1, SNURF, PDYN, DNAH2, C7, PCMTD2, TRAF5, WDR5, PGP, RAB1A, ZNF419, TGFBR3, HELQ, BICDL1, PDGFRB, SPATA6, MED7, HEMK1, APBA1, TSHR, MTMR9, TNNI1, PKIB, GNE, PEX7, ARHGAP26, SCOC, SPOCD1, C4A, TLCD3B, IL4R, R3HDM1, PDE5A, KCNN3, NR6A1, GPR151, IBTK, FAM20C, SLC17A7, SNTG1, ZNF227, LINGO1, MRM1, STC2, INA, CDK12, RPP21, OXSM, CPZ, KREMEN2, TTC24, ZSWIM3, ADAM33, ME1, CLIC3, DISP2, CD33, SEMA6A, DPF1, MEGF6, TCHP, SEC23A, SYT14, TANC2, SQOR, PRIMA1, POLR2J3, GPR20, NXPH1, BMP2, LRFN2, BARHL1, CLVS1, CLHC1, TWF1, CXCR4, INF2, LPIN3, MAP2, ZNF519, IGSF21, LGALS8, MTCL2, STOX2, VAV3, ATP8B1, SYTL1, TMEM63A, COL6A2, FDXR, SLX1A, STX5, PCOLCE2, GATAD1, RHOBTB2, SLC43A1, RASEF, BEX1, STK16, GOLGA1, GPC4, BORCS7, CSPG5, TMT1B, UBE2J2, ALDH1A1, SUPT6H, IFFO2, PRTG, DIAPH2, ID4, BLK, CHD3, TMEM25, PPP1R3F, TBC1D22B, PARVA, THRAP3, FOS, KANK2, CERCAM, YWHAE, SUPT16H, CAPN12, COL15A1, CCNT2, KCNN2, KRT7, DDX31, TMEM236, SSR1, AMY1B, FBXO36, PCDH1, DENND2C, ZNF205, ADGRE5, CACNB1, LCORL, PTPRN2, ERV3-1, CCT6B, TRMO, CDH6, TFPI2, L1CAM, CADPS, MTMR6, ZNF625, MUC6, AGAP6, TRIT1, POU2AF1, TNFRSF12A, RPS6KA3, ZNF718, DDR1, SOCS2, GPN2, ZNF780B, FOXP2, LOXL2, HIC1, ZFP91, FMO4, EFNA4, NR2F1, ANKRA2, BEX5, AIDA, FOSB, MET, EGR1, PLAGL1, RBSN, CCDC80, MBD5, OXGR1, AREG, SLC25A30, PRKG1, GPR146, DCX, CRTC2, PNPLA8, PLEKHG5, GSTA1, HS3ST3A1, ZNF737, ENPP2, SCRT2, C16orf96, DOT1L, TBC1D5, KCNH4, PRAME, ZFTA, KCNQ4, PPFIA2, ZNF589, PPP2R2B, PHETA1, SELENOK, GOLT1B, DNMBP, SLC25A28, ZFY, NKIRAS1, KCNC3, RAPGEF4, LRRC15, RBM6, CELSR2, RNF4, ANGPTL2, ITPRIPL2, MGP, CDC7, COQ2, ZGPAT, ZC3H12B, NPHP4, EMILIN1, MYT1L, PHC3, RRP7A, CDH15, DAPL1, PLCD4, ATP5MG, STRA6, DNAL4, NBPF8, NKX3-2, SLC25A43, ARHGDIG, YEATS2, DUSP8, FAM217B, IL13RA2, IFT25, LRRK2, EPHA7, MAPK1IP1L, C6, PLAAT1, DGCR8, SIX3, LRRC17, ITGAV, C11orf87, DAB1, MEOX1, DCLK1, CHRNA3, RGS4, TVP23C, CDKL5, CLVS2, TIGIT, FAM234A, C4orf54, TPPP, CRH, PLEKHA4, DMRTB1, DUSP6, DSE, TNFAIP3, SEZ6L, SGIP1, SNRNP200, MEGF11, HAND2, RBKS, CPLX1, ACTRT3, KANSL3, ETV4, ZMIZ1, NLRC5, GATAD2A, HLA-B, RAB12, ENPP1, CARD10, ELAVL2, TTC9C, TPD52L2, PTP4A1, CILP, TRIM24, RND3, TCF21, MRPS31, UQCR11, AP1S3, AFF3, ELMOD1, TAF15, TUT4, DGKI, SCN2A, CRHR1, RPAP2, GRWD1, IGF2BP3, EPHX1, PTCD3, KCNIP2, ZNF266, CHRNB2, BLTP3B, SOBP, DAZAP1, TCP11X2, LINC02210-CRHR1, GMCL1, PCDHB2, ACKR4, CNIH2, AFMID, WHAMM, NYNRIN, RLN2, RC3H1, LIN28B, GPR153, SLC5A3, LINGO4, GNB1, PTPRS, MAGEA6, RIMS2, SCN8A, ZNF433, TRHDE, GJD2, REEP1, PMPCB, PTGDS, CARMIL1, LRRC7, PPP3CA, TTBK1, FAM174A, H1-4, EXPH5, NOP9, KCNMA1, ADAMTS3, CNOT6L, CDK5R2, DNAH3, C8orf58, VPS37D, FGFR4, CPEB4, ANKS6, NPTX1, CEBPA, RIC3, SYNE3, MAPK8IP2, ZNF829, PRR11, NLRP1, ANGPTL3, IFT140, CYP2E1, BMP5, B2M, S100A10, ATXN3, LZTFL1, PKNOX2, IGFBP3, MRPS6, HHIPL1, AOC1, C21orf58, GCAT, CAMK2D, NAA80, TPP1, ZNF814, GDF11, MYBL1, ABTB1, HEYL, WNT9A, NALCN, LCOR, CSGALNACT2, SKIDA1, INCENP, SCG2, ASXL3, LPXN, PCDHB10, E2F3, MUSTN1, TGIF2, SRPK3, VDR, FKBP10, FABP6, SULF2, WDR97, VEGFD, SHISA3, PCDHB15, MUC13, LMTK1, ZFR, H4C9, NOP10, ZNF284, KRT20, GPR88, ATP1A2, GARNL3, AFDN, TTC12, PWP2, DRAM2, CD82, IL11RA, KLB, TNFRSF10A, NTRK1, MVP, TRIL, ZSCAN18, DEGS2, MGAT3, ELOVL6, CNTD1, ABCA6, LRRC36, PCDHB11, ZSWIM6, CASZ1, MAGEA4, IQSEC3, FBXO48, KLF5, BTBD8, CEP164, SNAPC2, MZT1, FNIP2, PRMT3, EPHB4, TTLL4, ACE, KLHL9, ZNF611, CNOT6, MREG, BGN, APRT, PIP5K1C, GPX7, TRABD2B, EIPR1, CCDC142, TMSB15A, BOLA2-SMG1P6, GAS2, FSTL5, COL1A2, SLC15A3, PRKCB, PPFIBP1, FBXL6, DCUN1D3, PCDH18, MYCBP2, ARHGEF25, PLEKHG4, ZDHHC20, NUP160, CCNB3, PHF2, ZNF778, ELAPOR1, LY6G6D, SVOP, ZDHHC1, FAP, TMEM176B, SNCAIP, FBXL7, SLC14A1, TRIOBP, WWC3, WNT2B, GAS2L3, ZBTB16, TSPAN8, BMS1, HK3, NET1, ZCCHC24, KRT5, LRRC4C, HECW2, BICRA, CENPS-CORT, MAGEB1, TMEM62, XYLT1, UNC5CL, EML6, MAL2, ACAA2, CHST2, CARMIL2, HYAL1, MVD, PLPPR5, UGGT1, DOCK6, MIB1, AQP11, IL17D, TMEM101, DDX3Y, AKAP11, MYO7A, ANGEL1, CYTH3, FGF13, STX1A, TAP2, HSD17B12, ZSCAN32, LDLRAP1, KRT222, GPR75, KIDINS220, YIPF7, NFKB2, DPH6, MPP3, ETV5, UNC13A, DRAXIN, PCBP4, H4C15, ADGRG6, ARHGAP1, NT5C1A, PUS10, ASPNAT, GABRA1, XXYLT1, GPR12, POLR2E, LOC110384692, SYN1, RASA4, C2orf68, MDGA2, OTOF, FERMT3, ARHGAP35, TARS3, ABHD13, LGALS1, RIMBP3C, CARTPT, WASHC3, MSTN, ATP11C, CACNA1C, POP7, DISP3, ASPDH, SH2D3C, NR4A3, PIGG, EGR2, PPIE, MIA2, FGFR3, ACTR3B, THBS1, ADAMTS15, OLFM1, OSR2, NIFK, SRGAP1, NUP210, CADM1, MYCL, GABRG2, HOXB4, TP53I11, DNAJC28, EFNA5, ANKFN1, EPN3, CD34, NOL9, SPARC, MARCHF4, ZNRD2, EPS8, GALNT14, SH3RF3, IGDCC4, ZNF138
